Paper: PMC12321318
Source: Rummagene, which extracts columns of genes from supplementary tables. Genes are given as human symbols even where the study used another organism, and not in the table's order.

Column: v1.xml-Table_1-Gene
Genes (5): NADSYN1 NAMPT NMNAT1 NMNAT2 NMNAT3
